Paper: PMC4741623
Source: Rummagene, which extracts columns of genes from supplementary tables. Genes are given as human symbols even where the study used another organism, and not in the table's order.

Column: oncotarget-06-31544-s002.xlsx-Full1-Unnamed_1
Caption: to identify a 451-gene signature (72 upregulated and 379 downregulated) associated with PIWIL1 expression (**Supplementary Table 1**)
Genes (361): NDUFAF8 HSDL2 GH1 NUMB ZAN SLCO1B3 GSK3B ISL1 SOX15 COQ2 ASB13 GCLC ANKRD13C SLF1 UNC119B ABR UBA6 NCAM1 ZBTB7B TMEM106B FBXL15 ABCA4 TTBK2 STAB2 SMG1 CRLS1 FASLG NSMCE4A RPL13A DMP1 NCR3 FASTKD2 KCNQ4 TMEM221 ST8SIA2 WDR97 SPACA6 GOT1L1 SERHL2 USP28 ANO2 HTR6 FGD2 SLC4A9 CIB3 CA9 AMOT UBR2 PXYLP1 RIMBP3 DAPP1 RNF38 ABCA2 PDS5B CCDC51 TCHH ANKRD30B PCSK1N DYNLL2 JMY TUBA8 CELSR1 SRRM3 KCTD1 CACNA1B A2ML1 CHRNA7 SQSTM1 BTG2 ST3GAL3 NXPE4 LRRC38 ASF1A MORN1 ADRB1 RIC1 SPINK6 SLFN5 MEGF10 CHST13 DLG1 PIP5K1A CHP1 BRCC3 FGF22 TMEM132A FAM20C RPTN UNC13D SPAM1 CHMP5 PKIG DDX53 UBASH3B RPL23 NGEF NR4A2 PCDH19 CACNA1A RHO CSKMT TBC1D9 CDHR1 FUT9 VSNL1 MAPK11 SHISA9 NDUFA11 SIX5 PHC2 SPATA6L CD164 LIPE LMBRD2 PIGX GABRQ CDC42 TBC1D17 HOXD10 UGT1A8 PAK1IP1 TZMP1 MUC8 HRK PFKFB4 GOLGA3 PTCRA WDFY1 PDCD11 CELA1 HAUS5 KIAA1217 TIMM17B ZNF568 TMEM213 SLC2A12 PGLYRP3 SLC27A5 ACOD1 DMRT2 MFSD6L DCAF8 TBXT CDCA7L ABI1 CDH8 TMEM134 MYL4 CYP3A4 TOPORS RPS12 CALHM6 MBD6 COMMD6 ORC3 EDN2 TMEM135 FKBP15 SERPINB7 CD24 RUNX1 UCP3 ODAPH SPRR1A RNH1 IL36RN RALGAPB H3-3A CDK9 TREML4 IBSP SBF1 OGDHL RS1 ITCH TPT1 MBNL2 ZNF385B KRT3 ROCK2 CRCT1 ZNF675 TPM1 MRTFB B3GAT1 HNRNPUL2 NET1 PPP1R14A ZDHHC24 KLRK1 LRRN1 METTL15 CABP5 CSMD2 CYP4F11 RAD18 POMT2 PHKG2 CA14 HLF MANSC1 CAPN14 IL40 BOC MCM3AP TUBE1 CD276 CNTNAP2 COL12A1 BRINP1 KIR2DS3 KRT6A HOXA7 PGRMC2 AKT2 TNR ICMT CEMIP NFKBIL1 AK7 PSMD13 GLYATL2 PPFIA1 CHRNA3 VPS45 CDCP1 TMEM14B PTBP1 TCEA2 FRAS1 CXCL2 RBM8A PHF14 SFTPB IFNG SOX11 PNLIPRP3 ANKMY1 B4GALT1 SRSF10 ADGRB2 TRPV6 KIR2DL4 NT5E DNAJC27 SPRR3 PPHLN1 GBP6 FBXO2 PPP1R2C TRIM24 TOMM34 VASH2 ARMC7 NRXN1 CDC16 HESX1 MAPK8IP3 CCSAP RNF213 S100B TP53RK C6orf89 TNFRSF19 ZNF138 DPH7 MRPL55 KCNT1 PTPN7 RPP14 TRIM66 ATE1 XDH SMPDL3A TMEM170A ZBTB47 GDNF IQUB TGM1 PRB1 DMRT1 EEF1A2 KLF12 SFI1 NLGN1 DCBLD2 PRKCG MYRF RETREG1 R3HDM4 SMPX GLG1 C18orf54 BTBD9 ZFP36L2 LARP4 UBE2G2 IL17RC CYSRT1 ZNF117 COL24A1 MAP3K11 SIRT5 THOC7 STX16 PDE6B FAM171B FOS NPVF HCRT NCR1 CREBZF PPFIBP1 OTOP2 MPP3 BAG6 KCNE2 ARHGEF7 ASB7 ACACB MAGEC2 RALGAPA1 SRPK1 NELFE RHCG TIMP4 ANKRD44 ANXA9 ATMIN SMIM43 CLP1 PTPN12 IFI27L1 GUCA1B MALT1 TGOLN2 GRIP2 GDF9 EFCAB13 WIPF3 VAMP1 IL6ST SOX2 SERPINB13 MVB12B APOD SLC6A15 MTOR SERPINB11 CABP4 INTS11 ZBTB1 KRT6B AHNAK2 CARD10 TOR1A ACKR2 ZC3H13 MBD1 SPRR2D RND2
